Paper: PMC12355075
Source: Rummagene, which extracts columns of genes from supplementary tables. Genes are given as human symbols even where the study used another organism, and not in the table's order.

Column: main.nxml-Table_1-Gene; mmc1.pdf-2-Gene; mmc1.pdf-4-Unnamed_2; mmc4.pdf-9-Gene; mmc4.pdf-11-Unnamed_2
Genes (10): APOE, HFE, HLA-DPA1, HSD17B13, IFNL4, KLF15, MTARC1, PNPLA3, TERT, TM6SF2

Column: mmc1.pdf-3-Unnamed_5; mmc4.pdf-10-Unnamed_5
Genes (8): GCKR, HLA-DQB1, MBOAT7, MOBP, PPP1R3B, SERPINA1, SLC39A8, TERT
